Paper: PMC7502063
Gene lists read by software from the paper's tables and supplementary files (Rummagene). Names were converted to human gene symbols, whatever the organism studied; row order is not kept.

Column: 204_2020_2841_MOESM1_ESM.docx-1-Unnamed_0
Caption: Supplementary material 1 (DOCX 1030 kb)
Genes (77): OMP, OR10AC1, OR10C1, OR10J4, OR10S1, OR12D1, OR13A1, OR14C36, OR1A1, OR1E1, OR1F1, OR1J4, OR1N1, OR1N2, OR1S1, OR2A25, OR2AP1, OR2J2, OR2M3, OR2M4, OR2T2, OR2T27, OR2T35, OR2T4, OR2V2, OR2Y1, OR4A16, OR4C3, OR4C45, OR4D2, OR4E2, OR4F15, OR4F3, OR4F5, OR4K15, OR4M2, OR4P4, OR4Q3, OR4X1, OR51E2, OR51F1, OR51L1, OR52E1, OR52E2, OR52H1, OR52N5, OR52R1, OR56A1, OR5AK2, OR5AP2, OR5AS1, OR5H1, OR5H6, OR5M1, OR5M8, OR5M9, OR5P2, OR5P3, OR6C3, OR6C70, OR6K2, OR6K6, OR6M1, OR6Q1, OR6X1, OR7A5, OR7E24, OR7G1, OR8B12, OR8B3, OR8S1, OR8U3, OR9A2, OR9G4, OR9I1, OR9Q1, OR9Q2
